Source: Rummagene, which extracts columns of genes from supplementary tables. Genes are given as human symbols even where the study used another organism, and not in the table's order.

Genes (9): F10, F12, F2, F3, F5, F7, F8, F9, ID1
Column: 44294_2026_152_MOESM1_ESM.pdf-2-Sample

Paper: PMC13719506
